Paper: PMC12018770 (part 2 of 2)
Gene lists read by software from the paper's tables and supplementary files (Rummagene). Names were converted to human gene symbols, whatever the organism studied; row order is not kept.

Column: MCO2-6-e70156-s004.xlsx-Peptides-Gene_names
Genes (998): MTPN, KHSRP, DUT, ABAT, PPM1H, FGA, SUCLG1, AKR1B1, RAB1B, CKB, HEBP1, GNG3, MFF, CAPZA1, CLTC, ARPC2, ATP6V1B2, ECI1, ACTR1A, RAB8A, FLOT1, GPX1, PACSIN1, CCT7, APOA1, SEPTIN4, NPTX1, RPL35, SPRR4, STIP1, LTA4H, CTSZ, SORD, DYNC1H1, CPNE5, PFN1, HP, RAB6B, NUDT21, CA2, COX6B1, NDUFS3, SLC12A5, GSR, PRSS3, EPB41L2, GJA1, SYNGR3, CMBL, EEF1B2, VAMP2, UQCRFS1, PRPS1, MACROD1, BCAT1, SNCA, ALDH7A1, CRYL1, HIBADH, CAMK2B, SOD2, KPNB1, MAOB, ETHE1, TXNDC12, HNRNPA2B1, RAB18, MECP2, ERICH3, SLC1A4, LSAMP, CPE, DMTN, AHSA1, NT5C2, DHX9, RAC1, FLNA, AHCY, UQCRC1, NDUFA9, PAM, PPP1R1B, HNRNPAB, CCT2, NSFL1C, SUCLA2, PSMB4, TWF2, DCXR, HSPB1, NQO2, PHB2, HBD, RPS14, CSRP1, TUBB4B, PPP2CA, VIM, ENSA, RPS19, MAPK3, AAK1, RAB10, ATP6V1A, EPB41L1, DYNLL1, SYN1, ACTR2, RPL4, PPP5C, CSDE1, SCCPDH, SEPTIN9, PLP1, ATP6V1G2, NDUFS5, DLG3, ATP2B1, ANXA5, CCT8, CCT4, ATP2B2, HDHD2, PTGR1, GLO1, HBG2, AP2B1, PRDX5, ALB, AKR7A2, CYRIB, MTSS2, UBE2N, FAM162A, ABI2, SYNCRIP, TUBB4A, DLG4, DLAT, CPPED1, PGM3, PLLP, TUBA4A, ATP8A1, SIRPA, LASP1, NIPSNAP1, THY1, TGM3, HSPA8, GSTM1, DYNC1LI2, ATP2B4, ME3, FTH1, PHGDH, PPP1R7, OXCT1, ITIH3, KGD4, CRIP2, ARL8A, DNM1, HPX, NCAM2, STX12, NRGN, HNRNPL, TMSB10, CALB2, PRELP, ATP5PO, HSP90B1, CACYBP, CTBP1, PSMA2, HMGB1, AHCYL2, MCCC2, AIFM1, PADI2, VDAC2, MDH1, ECHS1, VDAC3, NDUFA8, CCDC124, HNRNPA3, SBSN, RPS25, AGL, MAP6, CADPS, EIF4H, DBN1, DSTN, RPS28, CST3, CAMKV, S100A6, GDA, CLU, PREPL, TNR, COX6C, C3, ALDOA, BTBD8, HEPACAM, PAK1, LANCL1, MARCKSL1, ACOT7, CRAT, TF, ARRB1, PACS1, AP3D1, RAB3D, RAP1A, PSAP, OGDH, SEPTIN11, HINT1, PDIA3, GAPDH, ATP1B3, RIDA, DDB1, SYNGR1, CS, UBE2L3, PDIA6, CARMIL2, SF1, RAB4B, HIVEP2, PYGB, CKMT1A, PFN2, CYB5R3, ATP5MG, GPD2, FLG2, CADM2, ALAD, VCP, PPP2R1A, SLC1A3, VAT1, PPA1, VCAN, GSN, DPYSL3, ADD2, NCAN, GSTM4, MAPRE3, BSN, PSMB6, H1-4, CLVS1, TPP1, PPP2R2A, MARCKS, TRIM21, BDH2, FASN, PHYHIP, CYCS, TST, KRAS, DLG1, CMC4, IDH3G, EPS15L1, PEPD, ECH1, NDUFS2, SEPTIN7, GLRX, DLST, TAGLN2, S100A8, GNL1, IGSF8, HADH, NDUFB9, CRYM, MIF, FN3K, HADHB, LAMB1, FN3KRP, KCNAB2, DLG2, PPA2, SRSF7, CORO1A, SRSF1, CHCHD7, CFL2, COX5A, IDH2, SYT7, ATP6V1C1, GNAQ, EHD3, VDAC1, TLN1, PPP3CA, SFXN1, PGM1, HSD17B4, AP1B1, TMLHE, VAPA, PDCD5, CTTN, PLEC, KTN1, FGB, ATAD3A, MYO5A, NDRG4, BCAS1, PNPO, PAICS, ACTB, ABHD10, RAB21, FCGBP, CD81, SLC17A7, NSF, CLTB, G6PD, GDI1, RPL12, ACTR3, KBTBD11, DNAJC6, NCEH1, LGI3, SV2A, RPL6, ME1, C1QB, PSAT1, AP1G1, IVD, P4HB, MBP, TUFM, CNDP2, ETFA, ATP1A1, PSMB3, MAP1B, HPRT1, DNM1L, OLFM3, COMT, AAMDC, NEGR1, TUBB2A, DSP, GSTP1, GLUL, DNM2, TAGLN, DBNL, PSMA1, ITSN1, HAPLN2, RAB17, B2M, SNAP91, SPTBN2, RAB14, RHOA, GOT1, ACAT1, PPIB, ATP1B1, ASPA, DPYSL4, GNG7, CADM3, ATP6V1E1, HBA1, GRB2, SH3GL1, SCFD1, SEPTIN6, ADD1, HINT2, C11orf68, FGG, RPSA, FKBP2, LRRC59, GOT2, RAP1B, MAP1A, TPI1, PTPRZ1, MAPK1, HSPA4, AP1M1, PALM, ACO2, POF1B, ARPC1A, PTGDS, FLG, CAPNS1, VPS35, NDRG2, TMT1A, NDUFS6, SLC30A3, SEMA7A, RHOB, PCBP2, RPL9, PAFAH1B2, AMPH, METTL26, ANXA1, ACTR3B, TPM1, CNP, WASF1, RAB7A, PEA15, GPD1L, NARS1, DCLK1, NCDN, TUBAL3, BLVRA, TKT, SELENOM, ATIC, GNAI2, PICALM, TUBB6, HGS, PSMA6, NIT1, HSPA12A, BCAN, PKP1, FAHD1, CSNK2A1, MGLL, NAPB, PDXP, ALDH5A1, NUDT3, SERBP1, MOG, ISCU, ALDH1A1, TGM1, ISOC2, LGALS1, ICAM5, GSTO1, HDHD3, SCAI, KPLCE, MGST3, GLOD4, HSD17B8, RPL30, MPO, GPX4, ACLY, GYG1, GAS7, MAP2, PFKL, PLCB1, TUBB, HSP90AA1, SEPTIN5, SELENBP1, TTR, PGD, SLC25A4, SULT4A1, MT1F, CAPN1, HK1, GNA11, NFASC, MRAS, ARPC3, ATP6V0D1, C4A, PRDX2, TPPP, RNH1, RAP1GDS1, PRKAR2B, CDC37, ACTN2, CZIB, RTN3, FKBP4, NEFL, TPT1, PSD3, UBA1, ALDH9A1, AK1, OLFM1, HBG1, OLA1, CNTNAP2, SLC3A2, ADD3, TUBB8, DECR1, OPA1, LDHA, PHB1, NAXE, CAT, RAB5C, VTA1, STX1A, PCMT1, SRI, HSP90AB1, STMN2, AUH, ADO, MAPT, HRNR, NDUFS1, AP3M2, RAB2A, LHPP, RTN4, HAGH, YWHAQ, MAT2A, CRYZ, RAP2B, NIT2, PLCD1, RPL14, RTN1, MPI, GNPDA1, SRM, MAP4, ANXA6, SNTA1, AP2M1, OSBP, GNB5, EEF2, NRCAM, STMN1, DDX6, CEP68, PFDN6, UCHL1, PLD3, CCT3, UQCRQ, FLOT2, YWHAH, BIN1, FXYD6, GSTM2, RAB5A, CAB39, NAPA, DBI, FSCN1, PSMB5, COA6, DCD, RUFY3, ACADVL, PRDX6, HNRNPD, TPM3, PPAT, PDE1A, COL18A1, ENO2, WDR44, TLN2, GNAO1, HADHA, TRAP1, PCCB, AKAP12, IPO5, GPM6B, COX5B, RPL23, TBC1D10C, APOE, KIAA0513, CNTN1, CFL1, ATP5MK, EPDR1, GPI, CISD1, AGK, TBC1D24, TTN, BCAP31, CAP2, CP, RAB3A, PCCA, PGK1, ANK2, CRKL, CPLX2, PCYT2, PRDX1, CAMK2A, SYP, ALDH1L1, PGM2L1, PAK3, STXBP1, PKM, NUDC, UQCRH, CCS, ACBD7, TBCA, HSPE1, YWHAE, AP2A1, SH3GLB2, PPT1, SRSF3, UBE2M, BAIAP2, GBA1, GANAB, SPRR1B, ACAT2, AHNAK, ASRGL1, AKR1A1, GDAP1, SEPTIN8, LGALS7, MSN, TXN, SRP14, APMAP, RAN, AHCYL1, GPHN, CPNE6, SH3GL3, FAIM2, CRMP1, CCT6A, VAPB, PDCD6IP, S100A16, TMOD2, RPH3A, ATP5F1A, CYC1, GSK3A, ACYP2, SLC1A2, MAPRE1, PDHB, PRDX3, TOMM70, SGIP1, NDUFA7, UQCRC2, WDR13, TXNDC17, RALA, YWHAG, ARHGDIA, HSPD1, VPS45, NAGK, NIF3L1, COPS3, SEPTIN3, TALDO1, PIP, SLC25A3, ABRACL, PSMB2, UFM1, NCAM1, GATD3, SNCB, CANX, FBXO22, UGGT1, SAA1, ALCAM, NNT, WDR45B, ATP6V0A1, PTPN11, LRRC47, ALDH4A1, RAB3C, TUBB3, MDH2, PIP4K2B, EPN1, PPP3CB, CSTB, CFH, ALDH2, WDR1, ATG7, GNG2, RPS3A, RDX, ATP5IF1, ETFB, ATP1A2, TBCB, ENO1, PDXK, FAHD2A, CAPZA2, HNRNPR, NADK2, CTSD, TCP1, LDHB, EEF1G, PTPA, NIPSNAP3A, SYNPO, ANXA11, SLC6A11, NDUFA10, ADH5, S100A9, ERI3, ACTN1, RPS5, ATP5PB, ERP44, HSPA2, C1QC, CAP1, ACTG1, NEFM, FABP3, SYNJ1, ILF3, PPIA, CRYAB, ATP5F1C, SUB1, SDHA, PPP1CB, HSPA4L, AQP4, NME1, VAT1L, IDH1, SH3GL2, IMPA1, FBXO2, EIF4B, APP, CCT5, COL1A1, SELENOW, OGDHL, NCCRP1, ATP5PF, STX1B, PKD2L1, STX7, CBR1, S100A7, EFHD2, HLA-C, GSTM3, HSPH1, RPS8, PGAM1, CEND1, HNRNPK, TIPRL, EIF4A2, DCLK2, GAP43, HSPA5, L1CAM, SOD1, GLUD1, HNRNPC, UGP2, H4C1, OMG, GRHPR, NPEPPS, PARK7, ACP1, AGAP3, ATP6V1D, EZR, PITPNA, VSNL1, RAB5B, GATM, OTUB1, EEF1D, CYFIP2, SNCG, LGALS3, PHYHIPL, JUP, GPM6A, HSPA1L, SCRN1, WARS1, LGALSL, NIPSNAP2, IDH3A, S100A14, KCNV2, DSG1, ATP5F1B, MAP1LC3A, PCYOX1, CORO2B, CAPZB, ANXA7, IDH3B, CAPG, AARS1, HMGCL, SYT1, ESD, PRRT2, AP2A2, ALDH6A1, CORO1C, ACO1, ATP5F1D, MAG, FABP5, PPM1A, COX7A2, SIRT2, SYN2, TMSB4X, ALDOC, RPS3, GNAI1, PSMA5, ACTR1B, ATP6V1H, PGLS, CAND1, SERPINA1, GNAZ, TOLLIP, NHERF1, SDHB, OAT, GFAP, A2M, ISOC1, PEBP1, ACOT13, PRNP, NDRG1, DCTN2, ACTN4, RABL6, ATP1A3, DPYSL5, ILF2, YWHAB, BASP1, NDUFV2, PDAP1, AP3B2, C1QBP, COL1A2, QDPR, HSPA9, TXNL1, EPB41L3, ATP1B2, YWHAZ, SPTBN1, SNAP25, PCBD1, PFKP, ME2, OXR1, GNB2, SLC25A12, PRKACB, CTSB, AMT, CDC42, RAB1A, CA1, GFER, CBR3, TSN, PFKM, PYGM, SLC25A5, TAGLN3, CASP14, PRPSAP2, WASL, S100B, EEF1A2, MT3, PTGES2, SKP1, RAB8B, ANXA2, PURA, ALDH1B1, MCTS1, INA, GCDH, PNP, CAPN2, PDHA1, CNTNAP1, PCBP1, SRGAP3, PRKCG, PREP, PIP4K2A, TPPP3, NDUFV1, DSC1, CNRIP1, ACTBL2, APEX1, PCSK1N, AK3, ERP29, GMFB, NT5DC3, MAP2K1, PAFAH1B1, NCKAP1, GNB1, SPTAN1, HNRNPM, MTARC2, DPYSL2, BLVRB, DDAH1, SLC25A11, GDI2, MAT2B, TPM4, HBB, ARG1, LAP3, LGI1, DLD, TRIM2, HIBCH, MECR, RAB11B, COX4I1, S100A11, PGP, FH, LYZ, MT-CO2, CHID1, ADAM23

Column: MCO2-6-e70156-s002.xlsx-Sheet1-Gene_names; MCO2-6-e70156-s002.xlsx-Sheet2-Prey_Name
Genes (962): CSTB, OSBP, ATP1A2, TPPP, THY1, GJA1, BASP1, HNRNPA3, PDE1A, CLU, CPE, DPYSL4, HSPA12A, GNA11, WDR13, RAP1GDS1, SEMA7A, BTBD8, CTBP1, SLC30A3, PHB1, EZR, ACTG1, COX5A, TMSB10, MDH1, APEX1, CSRP1, CLTB, DNM1, AQP4, PPT1, SELENOM, HSPA9, SOD1, DDX6, NQO2, HAGH, RHOB, GNAQ, RPL14, MDH2, ACTR1A, PTPA, S100A8, KCNAB2, NNT, MIF, CNTN1, MBP, RTN3, MAP4, ACP1, EPDR1, SEPTIN4, SUCLG1, BAIAP2, SLC25A11, ACOT13, HDHD2, FSCN1, HEPACAM, SPRR4, QDPR, AHCY, NME1, MAP6, GDAP1, HBG1, CLTC, FAM162A, PPP3CB, PIP4K2A, TOMM70, OMG, SLC1A4, MAPK1, HSPB1, PRDX2, TAGLN2, TUBB3, HSPA4L, PLEC, VCAN, PGAM1, ENO1, RPL23, MAPRE1, CAPZA2, OXCT1, ABI2, CAMKV, FBXO22, PHB2, ALDH6A1, TRIM2, AGL, CEND1, EEF1A2, PCBD1, NT5DC3, HADHA, HINT2, FN3K, PSMA6, UBE2M, TAGLN, STIP1, CD81, NUDT21, VCP, RAB5C, TOLLIP, CRYL1, ATP5IF1, GPM6A, IDH1, HGS, CADM2, RAB1A, CRYZ, HSP90AB1, AP3D1, DBI, TUBA1B, KGD4, ME3, ETHE1, RPS19, GSR, NDRG1, GPI, SEPTIN7, SCCPDH, PPA1, ATP6V1E1, RPL6, NIPSNAP1, S100A6, GSTM1, POF1B, CAP2, DSTN, PFDN6, ATP5F1A, GSN, ATP2B4, ITIH3, SYP, S100B, ACAT2, SF1, ANXA5, ANXA11, TMT1A, CDC42, TUBA4A, DLG1, ACOT7, PSMB4, PIP4K2B, LSAMP, DYNLL1, PSAT1, OAT, GSTO1, GNB1, FASN, ATP6V1G2, GSTM2, UGGT1, SNCB, NDUFS1, VIM, VSNL1, MT1F, RPL4, HADH, TUBB6, SLC1A2, CFL2, ARPC1A, MPI, GAS7, NCCRP1, NEFL, PPAT, COL1A2, YWHAZ, CALB2, HSPA8, HMGCL, ALDH7A1, STMN1, ACTN1, PCSK1N, AHCYL1, ATP1B1, RPS3A, UQCRH, MTARC2, MAG, GPD1L, NDUFV2, LASP1, TAGLN3, AP1M1, ADAM23, SERBP1, RPS25, TBCA, TBCB, RAB2A, GDI1, GPD2, TRAP1, GNB2, COMT, PPM1A, ATP6V1H, PFN1, CRAT, EPB41L3, IDH3B, TXN, BCAT1, CEP68, SCAI, CFL1, HBB, APOA1, ENSA, DHX9, COX5B, PCBP1, COX7A2, PSMB2, CCS, DLG2, PRELP, SNAP91, VAPB, ABRACL, ATP5PF, TPI1, ATIC, SKP1, PKD2L1, ATP5PO, AARS1, NIF3L1, ANK2, SEPTIN9, NEFM, ACTR3, LGALS1, SLC1A3, CP, ACTR2, CAB39, TUBB4A, PGP, HADHB, DDB1, CADM3, SRSF3, SYNGR1, FABP5, SLC25A5, MARCKS, OLFM1, PACSIN1, AAK1, CANX, RPS5, TF, MAT2B, ARPC2, AGAP3, DECR1, DSC1, COPS3, CNDP2, GPM6B, H4C1, DLG3, UCHL1, CAPZA1, PFKL, SLC6A11, RPL35, CASP14, CAPN2, MTPN, RAB8B, GAPDH, EEF1B2, ACTN4, ALAD, DYNC1LI2, SYNGR3, EFHD2, ITSN1, CCT8, DNAJC6, CZIB, IVD, PPP2R1A, LRRC47, ATP6V1D, RAB1B, FGB, CRMP1, CHCHD7, KCNV2, PRKACB, RAB7A, GRHPR, ATP6V0A1, ADO, NDUFA9, ATP6V0D1, PKP1, PAFAH1B2, IDH2, TALDO1, SYNJ1, FLNA, GSTM4, CAMK2B, ANXA7, RTN1, SNCA, SRP14, NDRG2, PCYT2, PNPO, SERPINA1, YWHAQ, PSD3, MRAS, YWHAB, SH3GLB2, MAPT, SLC25A12, TXNDC12, ACADVL, NDRG4, RPL30, GNAO1, SUCLA2, GNAZ, ATG7, ATP1B2, DMTN, DCTN2, CTTN, SPTAN1, DUT, NDUFA8, ERP44, RABL6, MFF, PLCB1, RAN, ADD1, ECHS1, DLST, VDAC2, DBNL, HPRT1, INA, ANXA1, ESD, VDAC3, WDR45B, ATP5PB, AKR1A1, ATP5MK, B2M, AK3, GDI2, HSD17B4, HBD, TXNDC17, TGM1, C1QBP, LTA4H, GYG1, TWF2, COA6, MOG, CKB, AKR7A2, SEPTIN11, CCT5, RAB8A, HSPA4, AP2B1, SCRN1, GRB2, MECR, SELENOW, ME1, NRCAM, SH3GL2, CAND1, MSN, GNAI2, HEBP1, LHPP, AP1G1, MAOB, OGDH, BSN, IPO5, BDH2, GNAI1, NCDN, BCAP31, SLC25A4, P4HB, GSTM3, ARG1, WASL, RDX, L1CAM, HINT1, STX1A, PACS1, DBN1, ALDH1L1, ALB, AP1B1, EEF1D, CNTNAP2, DLD, CAMK2A, SDHA, COX4I1, CRYM, RAB3C, PKLR, GLUL, EHD3, EIF4B, SOD2, GNG7, HSPE1, RIDA, ACBD7, RPS3, ALDH4A1, APMAP, PTGES2, EIF4H, HBG2, PAK3, RNH1, PLD3, ADD2, TXNL1, ATP5F1C, NDUFS3, COL1A1, LGI1, MAPRE3, RUFY3, GOT1, AP2M1, ARPC3, GSTP1, YWHAH, LGI3, UBE2L3, PALM, CACYBP, LRRC59, PSAP, CBR3, PDXP, OLFM3, STX7, TBC1D10C, DCD, GNG3, NDUFA10, AUH, ACYP2, GNB5, SNAP25, AMT, DSP, CORO2B, PADI2, CHID1, ALCAM, GSK3A, SYN1, ALDOC, SFXN1, RAB18, PICALM, NFASC, UQCRC2, FAHD1, CRKL, CORO1A, KPNB1, RAB5B, DNM2, NPTX1, NAPA, GNG2, PCCB, PPP1R1B, NUDT3, CRYAB, VPS35, TMOD2, AHCYL2, ALDH1A1, AHNAK, HSPH1, ACTR1B, NIT1, RALA, SYN2, CORO1C, ATP1B3, CS, TGM3, CCT4, KHSRP, ERP29, NT5C2, CCT3, NSF, CA2, PRSS3, NDUFS5, CFH, LDHA, AMPH, PGK1, ADH5, TMSB4X, PRDX3, PARK7, ABAT, TUBB, OXR1, HNRNPC, HSD17B8, TIPRL, IDH3A, ATP1A3, HSP90AA1, PAM, FABP3, PIP, NADK2, RAP1B, PHYHIP, KTN1, GLRX, GPHN, SH3GL3, CYCS, DLG4, RAB5A, ASRGL1, DCLK2, S100A9, ETFA, TUBB8, RAB17, VTA1, ATP6V1B2, HLA-C, CYC1, C1QB, DPYSL2, GLO1, MT-CO2, ERICH3, PFKM, COX6C, CSDE1, GCDH, TTN, EPB41L1, C11orf68, GFER, NCAN, SORD, LAP3, ALDOA, ATP6V1C1, TLN1, GPX1, FLG, PGD, PDCD5, CNTNAP1, TPM4, PPIB, ACAT1, PGM1, VPS45, TPM1, ANXA6, PSMB3, PLCD1, PAFAH1B1, MECP2, NAGK, PRDX5, HSP90B1, ACO2, UBA1, TKT, DCLK1, ATP2B1, HIBCH, EEF2, NCEH1, PDHA1, ICAM5, UQCRFS1, SAA1, SGIP1, UFM1, ACTBL2, FLOT1, FGG, TCP1, AGK, ACO1, PPP3CA, TNR, NDUFB9, HSPD1, CAPZB, SLC17A7, GOT2, PPA2, RAB21, FKBP2, PYGM, CA1, IGSF8, MAP1A, OTUB1, MGST3, PGM2L1, AP3B2, HSPA2, VDAC1, STX1B, DYNC1H1, ISOC2, FLOT2, ATP1A1, STX12, MAT2A, CAP1, HNRNPD, WARS1, ATP5MG, ILF3, PDIA6, SRGAP3, MCTS1, FCGBP, PSMB6, NHERF1, HDHD3, HP, WDR44, PFN2, MT3, PNP, NAXE, CNP, GMFB, ME2, TPM3, JUP, FBXO2, PRKCG, PITPNA, PDAP1, SLC12A5, MAP1B, SUB1, SRI, PTPRZ1, PTGDS, PREPL, SYT7, CST3, ATP5F1D, PDHB, ATP6V1A, PPP1R7, BLVRA, SEPTIN3, OPA1, COL18A1, RAB6B, EPS15L1, AP2A2, ALDH1B1, SH3GL1, KBTBD11, SNTA1, PGLS, PSMA5, HNRNPM, WASF1, CTSD, GANAB, TUFM, CADPS, RAB3D, AKR1B1, NUDC, PSMB5, NEGR1, MARCKSL1, AHSA1, HAPLN2, GNL1, SEPTIN8, NAPB, PURA, AP3M2, HBA1, PDCD6IP, AP2A1, LDHB, SCFD1, ALDH2, YWHAE, DNM1L, RTN4, EPB41L2, CDC37, NCAM2, APP, NDUFS2, SV2A, TLN2, CARMIL2, BIN1, ETFB, SEPTIN6, SPTBN1, RPS8, PRPSAP2, FH, NRGN, PTPN11, PREP, UQCRQ, RPL12, MAP1LC3A, VAPA, CMC4, CPPED1, ECH1, SNCG, ATP8A1, KPLCE, SDHB, C1QC, LGALS3, C3, PRRT2, S100A11, COX6B1, RPSA, UQCRC1, SYT1, VAT1, DLAT, PRKAR2B, WDR1, SYNCRIP, NDUFS6, CTSB, HK1, SPTBN2, YWHAG, ACTN2, ARRB1, BLVRB, FGA, RPS14, CCT2, CAPNS1, ATAD3A, PEPD, PCYOX1, PHYHIPL, ACLY, A2M, SLC3A2, TRIM21, MAPK3, LYZ, PPM1H, FN3KRP, PHGDH, PTGR1, PPIA, HIVEP2, NIPSNAP2, AK1, TMLHE, NIT2, AKAP12, MCCC2, GAP43, KIAA0513, DDAH1, PYGB, HSPA5, NDUFA7, SELENBP1, ERI3, ALDH5A1, PCCA, RPS28, HRNR, PLP1, NDUFV1, ARHGDIA, ILF2, OGDHL, GDA, PLLP, SRSF7, RAB14, GATD3, CBR1, CISD1, RAB4B, CTSZ, TSN, GPX4, TPPP3, HIBADH, FKBP4, PFKP, S100A16, S100A14, HNRNPAB, UGP2, RAB10, ISCU, FTH1, HNRNPL, SEPTIN5, CAT, PEA15, METTL26, NPEPPS, SRM, HNRNPK, CNRIP1, GBA1, PRNP, GLOD4, IDH3G, TPT1, TPP1, PDXK, ADD3, LANCL1, STMN2, CYB5R3, CCT7, G6PD, MPO, MACROD1, HPX, PGM3, CYRIB, CRIP2, CAPN1, ASPA, TTR, FAIM2, LAMB1, SULT4A1, DPYSL3, VAT1L, SIRT2, SBSN, BCAN, CPNE6, DSG1, DPYSL5, CMBL, ENO2, HNRNPR, MAP2, PCMT1, PPP5C, RPH3A, DCXR, CAPG, ACTB, FLG2, CPLX2, STXBP1, MAP2K1, NCKAP1, MGLL, ALDH9A1, APOE, PAICS, CCDC124, ATP5F1B, GNPDA1, GFAP, TUBAL3, RAP1A, LGALSL, NCAM1, PSMA1, TBC1D24, HSPA1L, RAB3A, ATP2B2, PDIA3, TST, PSMA2, ABHD10, LGALS7, PRDX6, RPL9, NSFL1C, ISOC1, GATM, SRSF1, PEBP1, PRDX1, BCAS1, SYNPO, AAMDC, SLC25A3, IMPA1, MTSS2, NARS1, TUBB4B, PKM, AIFM1, EEF1G, OLA1
